Source: Rummagene, which extracts columns of genes from supplementary tables. Genes are given as human symbols even where the study used another organism, and not in the table's order.

Genes (32): APC ARID1A ATM ATR BRAF BRCA2 CDKN2A CREBBP CTNNB1 EGFR FANCA FBXW7 GNAS IDH1 KIT KRAS NF1 NOTCH1 NOTCH2 NOTCH3 PIK3CA PIK3R1 POLE PTEN RB1 RET SETD2 SLX4 SMAD4 STK11 TP53 TSC2
Column: jpm-10-00188.nxml--Genomic_Alteration
Caption: seen in 123 different genes tested with the 161-gene panel (see Figure 1 and **Table 3**)  Detected molecular alterationsRHOAROS1SF3B1SRCTERTAKT2ARAXLCBLCD274CDK4CHEK2FANCIIGF1RJAK1JAK2MAPK1MCL1MDM2MDM4MSHNFE2L2NTRK3PPP2R1ARICTORTET2UTR3

Genes (32): ABL1 AKT1 ALK ATRX BAP1 BRCA1 CCND3 CDK12 ERBB2 ERBB4 FGFR1 FGFR2 FGFR3 IDH2 KDR MET MLH1 MRE11 MSH6 NBN NF2 NRAS PALB2 PMS2 PTCH1 PTPN11 RAD50 RAD51D SMARCA4 SMARCB1 SMO TSC1
Column: jpm-10-00188.nxml--Unnamed_3

Genes (30): CCND1 CCND2 CDH1 CDK2 CDK4 CHEK1 DDR2 ERBB3 ESR1 EZH2 FANCD2 FGFR4 FLT3 GNAQ HRAS JAK3 MAF MAP2K1 MAX MSH2 MYCL MYCN NTRK1 NTRK2 PDGFRA PDGFRB PIK3CB RAD51B RAD51C RNF43
Column: jpm-10-00188.nxml--Unnamed_6

Genes (25): AKT2 AR AXL CBL CD274 CDK4 CHEK2 FANCI IGF1R JAK1 JAK2 MAPK1 MCL1 MDM2 MDM4 NFE2L2 NTRK3 PPP2R1A RHOA RICTOR ROS1 SF3B1 SRC TERT TET2
Column: jpm-10-00188.nxml--Unnamed_9

Paper: PMC7712019
